Gene lists read by software from the paper's tables and supplementary files (Rummagene). Names were converted to human gene symbols, whatever the organism studied; row order is not kept.

Genes (13): FAS DRAM2 STK38 ATG10 VPS50 GSTK1 GAPDH CASP2 STK4 MYCBP CASP1 VPS29 CASP8
Column: ijms-26-06191.nxml-Table_1-Gene_Name

Paper: PMC12249906
